Paper: PMC12315878 (part 8 of 13)
Source: Rummagene, which extracts columns of genes from supplementary tables. Genes are given as human symbols even where the study used another organism, and not in the table's order.

Column: Supplemental_Table_S12.xlsx-Random_Subsets-Set_7
Genes (2278): ZNF770, PSMB2, GNAS, VPS36, DHX37, EGR1, ATP1B1, KCTD13, PTPN6, NUDT16, SRRM1, DIAPH1, PLCB4, ANKRD18A, FER, TMTC2, CD33, JAG1, THUMPD1, CCDC43, HEATR6, BUD31, EYA3, MED10, SEZ6L2, RSPO1, ADAMTS8, PTPRN, ARL1, MEIS2, PXDN, IAH1, RORA, PDE8A, VEGFB, TRERF1, ZSCAN20, CELF1, HACL2, HIRA, RASGRP2, ANKRD28, STK32A, POLL, RGS16, HAP1, CD9, CCDC28B, PPFIA3, RANBP1, ZNF706, KCTD10, CD83, SIRT6, VAV1, HDAC4, PIP4K2A, ZNF471, USP35, PRR19, ALOXE3, PAMR1, GPR26, NMU, RBP5, AHSA1, ATAD2, SRRD, LPIN3, CDR2, GLI2, PRDM11, AHNAK2, PTGR2, PHYHD1, SORT1, FAM149B1, FBXL7, ZFHX4, ARRDC5, ZNF778, SLC46A1, GRID1, AXIN2, LRRC27, DUSP16, BDNF, AIP, PRTFDC1, TUB, ZC3H12C, LHFPL1, ATOX1, GPR161, FADS1, SMPD3, SUGT1, CCDC85B, UTP14A, LRRC4, SLC12A5, PRPS1, JAKMIP3, CHST3, JOSD2, IFT172, EVL, ZNF232, ZNF134, ENTPD5, ZSCAN18, GEMIN6, IMP4, CYB561D1, KDM1B, TBC1D12, GDAP1L1, ABHD12B, LCN15, PLSCR2, FLI1, EFNA1, PGD, POU3F4, SEZ6L, ANKRD54, RHOBTB1, GAD2, GALNT10, SNRNP200, IFT140, TOM1L1, FILIP1, MATCAP2, RCN3, GNB1L, SH3GL2, PCBP3, CNRIP1, EML1, DRD2, NFAM1, TNFRSF13C, AP1G1, RAB11A, LAMC1, SMARCB1, FYRD1, KLF9, MAP2K5, WDR17, SLC7A3, TRPM1, AMBRA1, HNRNPL, ITGB8, PFN2, COPS6, RASAL1, F11, FGR, SH2D4B, APOC2, ABHD14A, LCP1, NCKAP5L, WDR6, R3HCC1, CHURC1, ST8SIA3, TRIM22, PLD3, MAPRE2, DUSP8, CNN2, RAB35, RFWD3, DOCK4, ALKBH8, ENDOU, CDH12, MIA3, SHKBP1, ZBTB24, ZMAT2, LZIC, FOXO3, ATP8B1, KCNH6, CC2D1A, XKR6, CNBD1, ACTR6, LGALS1, HIF3A, HERPUD2, ZNF486, PIGQ, SLC2A9, TMEM17, BAZ1B, C6, PARVA, SOX15, AP1S3, ZEB2, CHAF1A, RBP1, FPR3, BIRC2, BEND7, SEMA4D, MAGI3, ZBTB1, CAPN11, RNF19B, MBNL3, ZFYVE27, TNRC6A, PSMD1, TP53INP1, NUDT22, KCNMA1, ATP10A, SLC17A5, NAA50, ARAP2, GRB7, GNAO1, GDI2, MYO9B, RNF141, IGSF8, ORAI3, CMYA5, USP42, DNAJC14, THY1, ST18, PDLIM2, NHSL2, PLEKHM3, DDR1, DNAJC2, PIGV, AP2A2, GINS3, CAB39, PSMA2, CSRNP3, CNDP1, BLOC1S2, BANF1, ATP6V1H, RAB2B, HYDIN, ADAM22, CITED2, OXGR1, PALM3, TMCO1, TRIM73, TSC2, USH1C, CSNK1G1, GABRG3, SLC4A3, GNAQ, DCAF10, FBLN1, FAM53C, CABP1, TFR2, MCM9, TMEM184B, RFX3, NOLC1, CTNNA2, CAPN1, KIF3B, NLRP12, IP6K2, TTC23L, ATMIN, HOOK2, CLDN14, MBTPS1, PPP6R2, SYK, CYP1B1, MTMR10, PDGFB, ARHGEF26, TEAD3, ZFHX3, ARK2N, ZSWIM3, B3GALNT1, PSMD9, INA, CPNE5, USP48, HRK, PDPN, DLG3, RLIG1, NCOA6, LRRC4B, ZNF277, NXPH1, TNRC6C, LILRB3, RAB42, SLC15A3, CLK3, RAB19, ZKSCAN3, MARK1, ZC3H4, EML3, ELOVL4, RYK, ZFYVE1, PTPN9, TMEM176B, ARL6IP5, SEMA5B, PTPRE, TLE4, FAM171A1, SPTBN4, PLA2R1, MYBL1, NDP, PLEKHM2, C1orf198, SYT5, ZNF592, LST1, HNRNPH2, CTU2, GNL2, CACNG8, GRB2, MED19, ATP6V1G1, BTBD10, SLC27A1, KLHDC2, ITGA11, CLDN7, SLC5A12, ATP2B2, CAPN13, SEC14L1, PRICKLE2, WFDC10B, SYCE2, ATAD2B, RECK, DKK3, POU3F3, VIM, ERCC1, RHOG, CBX5, RBM8A, SLC22A3, NRXN3, ITGAX, FANCM, TAS1R1, SMG7, CNTNAP2, PXT1, PLTP, LRCH3, MZT2B, PTMS, LDLRAD3, UBIAD1, THRB, CENPK, SSRP1, TTYH2, RIPPLY2, VEZF1, UROD, AGBL5, SPAG4, IL12RB2, ZNF391, CBX6, MANBA, LGI3, NOS1AP, CAND2, CACNG3, KIFC2, SYT2, TSPAN13, TCTA, PLCB1, TMEM14A, RALGAPA2, KIFAP3, THRAP3, RILPL2, NXPH3, ARHGEF16, MORN3, GFPT1, TLR3, TM9SF1, KEAP1, LRCH1, ARSD, HCK, EVC2, CORO2B, COL9A2, TRPV4, TTC7A, NRG2, MOCS2, PLXNA4, RAB27B, MVK, MAP4K4, CACNA2D2, DRC2, KANK2, SLC6A17, RGS14, PNRC1, DHX16, ZSCAN12, GPN1, ITGA7, PPRC1, INHBC, ANKRD13B, UBAC1, CUTC, DBNDD1, LRP1B, DDAH1, LRRC28, AQP11, ORMDL2, DET1, TMEM196, FXYD5, HIF1AN, DCLRE1B, RPH3A, CDK5R1, PRKCB, ENTPD1, NKAIN1, MTRR, NLRC3, EIF1AD, TMEM9, NPY5R, ADK, SLC29A2, COL20A1, IQCE, VASP, ARL6IP4, FBXO42, SHISA6, LYPD6B, PHPT1, NUFIP2, ZFP36L1, HEY1, CRYL1, SESN3, GMPR2, CIRBP, MEF2D, GPC1, ATP13A3, PDZRN4, CCNL2, KDM4D, GPR132, RINL, A4GALT, CDCP1, B4GALT2, ARMC2, PBX1, EID2B, LLGL1, ZNF664, LRRC25, LLGL2, COL10A1, SYT11, DCTN4, RYR2, TRIM6, POLR2J, PRR4, DEPDC5, OGFOD2, HSPA2, DYNC1I2, MAG, FLT1, COMMD7, DPM2, TEAD2, MLC1, RBMXL1, GLRB, TMEM170B, ARID1A, CCT8, NKAP, CX3CR1, ZNF671, LAMA1, ISG20L2, ZNF133, FAM178B, RASD1, FCER1G, PPP2R2D, VIPR2, NIPBL, TRAPPC1, MAP4K1, TPD52, FSCN3, MSH6, KIF1B, PDE3A, TAF4B, ARHGAP44, NIPA1, MED11, SF3B4, LSM6, RPA3, KCNK10, GPATCH1, AFF3, PODXL2, KDM4C, PSAP, ZNF557, TMEM26, BHLHE41, PNCK, SGCD, CSMD3, PAK3, APOL2, RBM33, ARHGAP23, REXO4, HCN4, CCDC78, SIPA1, GAS2L1, SETD3, ORC6, SEC16B, CIB1, GTPBP2, KAT2B, LCLAT1, TNFSF13, CACNG2, CHRD, RAB9A, CABIN1, CDH13, EEIG2, PLA2G4C, SGSM2, NKD2, CTNNAL1, SPAG8, MAP3K6, DHCR24, PLEKHG2, TTC29, MON1A, LRRC37A, DPP7, IFT54, GOT1, RHBDF2, KCNK13, USP6, SH3BP2, CRNKL1, BMPR1A, TMEM37, PHACTR1, SGK1, COL4A3, KIAA0753, CORO2A, CDC50A, SV2A, ADPRHL1, FBXO9, CC2D2B, SNX21, ZNF282, PHF21B, VPS37B, DENND5B, SPAG7, MTDH, CACNA1G, SYNJ2, S100A1, P4HA1, PNMT, RP1, ANXA4, PSMG1, SPG21, TBCE, JAM3, TMEM54, MEX3D, HMSD, COL24A1, RLBP1, FAM161A, PSMA5, RGL1, FGFRL1, TRPV3, SPATA13, QTGAL, STAT6, AP1S1, WNT10B, CLTC, ICAM1, TPM4, CALR, ANAPC5, CEP152, GRHL1, ZNF217, SEMA7A, MTMR12, RABIF, MLLT10, PDCD5, SSTR2, CACNA1B, ERGIC1, FRYL, TNKS2, CITED4, NRG1, DCTN3, LMBRD1, VCF1, ATF5, KCNH2, ARL16, SNCB, TGIF2, ADRA1D, ARRDC1, PRDM4, SLC30A3, GRIN2A, SLC11A2, B3GALT6, KBTBD6, CHST15, HDGF, SMC6, WASF3, ZNF684, TYK2, RALY, ADAM10, PCLO, GSTO1, SERTAD2, SMAD4, SLC4A7, UBE2M, ATP8B4, KIF2A, ATRNL1, AQP9, NRN1, UNC13C, PIGU, RNF146, TNR, TMEM229B, UNK, TSC22D1, RANBP9, DTX2, B3GALT5, INO80D, EFHB, NPM2, RNF166, FBXW10B, ITGAM, RNF167, PPP1R3E, NELL1, LGR6, MINK1, CASKIN1, KHNYN, SLC29A1, GLT1D1, DERA, C11orf24, TMEM182, NAA40, MSN, PCDHGA1, MAST1, COL13A1, TFAP2C, MNS1, C12orf43, HAS2, NCAM1, CHST10, ENSA, CLIC1, NEGR1, SLC24A3, ABCA4, STIM1, POU2F2, CMTM6, ENTPD3, RASL10A, PTCHD1, GPR68, NRXN1, RPE, INTS4, C1QA, SLC17A6, CATSPER2, FXYD4, DPP6, CUTA, PRKAR2B, CDYL2, GABRA6, FAM181A, SDC3, OTUD7B, POLD1, FXYD6, SAFB2, PSME2, CACNA1I, GGA2, EXT1, NEK7, NDST1, KLHL12, E2F1, IFT46, MBOAT7, ELOVL1, ARL11, GNG8, MST1R, JUNB, SEC61A2, KLHL26, SLC8A2, TG, SLC35F4, ZMYM2, ARHGEF37, IL4I1, STIL, BEND6, ANKRD11, TRIP13, TNFRSF18, PEX26, RAPGEF6, PHYHIP, WDR26, PSMG4, HPCAL4, EYS, MASP1, DNASE2, ATP2C1, RIPK3, AVPI1, SMARCC2, PDE6B, MIIP, NBEAL2, SLC41A2, ZNF544, EPN2, COL5A2, SLC16A14, ARHGAP25, TALDO1, NFKBID, BTBD19, LRP3, RIMS2, CDC6, POU5F1, CCDC9, CDH22, STUB1, STARD4, SLFN12, ABHD12, CDK14, PAQR7, SLC22A15, PALM, NCF1, TAOK1, TFEC, DCAF11, PIKFYVE, HSD11B1, FAM177B, FOLH1, PRDM16, ZNF416, FRMD4A, WAC, SAV1, PDZD4, ETV6, DUSP12, TIPRL, LRRC55, LARP4, GFAP, PDCD6IP, CPSF4L, SLC7A11, PHACTR3, EHBP1L1, ARPC5L, CD81, CC2D2A, TOP2B, AKR7A3, ZDHHC23, PLAA, CHI3L1, UBE2L3, ARHGAP33, STX1B, RFX7, CGNL1, CAPN7, TMEM156, SNRPB, SHBG, WDR70, SNRNP70, KLHDC8A, SLC22A25, ABI2, ATF3, HRH3, TRIB3, ZNF30, AKAP5, FGL2, NWD1, DAB1, ZNF146, RNF207, STK32C, TMEM129, COL21A1, COL4A1, TAOK3, SLC11A1, KY, HPN, IVNS1ABP, ACOX2, GABRA4, CLIP1, PDIA5, BLOC1S3, CPPED1, NPTN, TUBGCP2, DAPK3, DRD4, OLFM2, SEC63, KIF5A, FAM153A, WDR31, NARF, SIAE, HNF4G, DMTF1, RHOQ, ARHGAP6, SLC35E2B, PPIL6, STXBP5L, TRIM46, TIAL1, LOXHD1, UHMK1, TFCP2, CLIP2, LYNX1, SHISA9, SYNC, CTNND1, GABARAPL1, KLHL24, ZCCHC2, SOX21, FAM81A, UBLCP1, DSG2, ALDH3B1, BNC2, ANKRD42, ITGA9, CAPN2, ZBED5, B4GALT7, PPP1R16A, SYCP2, TMED9, MEF2C, USP54, IGF2BP2, CYP2J2, PAQR4, DCAF5, LHPP, FAIM, SSBP3, SLC39A4, EHD4, TLL1, CDH19, QRFPR, HYOU1, EED, PIGP, ARHGEF12, FAM149A, MDFI, DDX55, DEAF1, ADAP2, PPEF1, SLC6A7, TUBB2A, KCTD6, DBN1, FOXC1, ANKHD1, RAB4B, ITPK1, PSPN, APBB2, LDB3, NUDT10, DNAJA1, CA14, IFI27L1, KBTBD8, DPP9, OAF, GLMN, KHDC1, IQGAP2, SIGLEC8, KRABD3, APPL2, ATG16L2, ARHGEF11, SNED1, DENND1C, MSL1, PSTPIP2, FMN2, RIBC2, NFKBIZ, FLOT2, QKI, ZNF160, AHCTF1, RSRC2, CTXN3, TUBGCP4, BCAS4, GLT8D1, P4HA3, ATP2B3, SOBP, RNF13, NECAP2, POLR3F, MCHR2, AIRIM, TMEM81, ADAM19, KPNA3, IL1B, PIGK, NBPF1, LUC7L3, QTMAN, BRD7, IRAK4, C1orf87, BRD4, ZC4H2, GRIA3, PTGIS, FKTN, VPS54, DAPK1, INPP5B, RALGDS, DOK6, TMEM60, ATP6V1E1, ACTN2, CIB4, MNT, GALNT9, GPATCH4, ATG2B, ZDHHC8, PQBP1, UFSP2, HEY2, SLC22A8, MAPK4, VKORC1, TMEM220, NPC2, RBM6, TSEN34, SYP, ELOVL5, NOVA2, ZCCHC14, FER1L5, PLEKHA5, TUSC2, TPD52L1, HSD17B14, ZNF441, DOCK7, RYR1, KLHL3, B3GAT3, UCHL3, SLC4A2, HMGXB3, IFT56, DYNC1I1, SUSD3, SYNCRIP, SCAMP1, TMEM106C, FHL1, CCDC6, IQSEC2, SUMF2, VPS37A, PON1, PTPRN2, FARSA, ITGB2, HPS1, ECD, CROCC, PPP1CB, ZNF438, SLC45A4, SNX18, CRELD1, UBQLN4, PPARGC1B, CASP8AP2, MS4A4A, SET, CES4A, FKRP, FSIP1, GPR88, SHD, PCDH9, EFNB2, PYGB, C20orf203, ERBB2, C14orf119, FGF14, CLIC6, APOBEC3C, COMMD3, GLIS3, MCC, ARHGAP39, RNASEH2C, ABCC11, RGS20, PLEKHA4, VSX1, IL13RA1, CCDC149, ZNF420, TBL1X, ENPP2, TRA2A, TMEM64, SHANK1, MYCBP2, MLF2, EEF2, ROS1, PPA1, MXI1, ST7, PPFIBP2, GLG1, RAP1GAP2, TCIRG1, PCSK4, TCAP, TASP1, SPDEF, CHRM2, TRIM67, NAA16, LPCAT2, SLC22A10, MPDZ, CDK2AP1, PAX7, GIPC2, GNG4, ARMC9, IWS1, PSMF1, WEE2, PSMD10, ZNF124, MTF2, ALG14, THAP5, ERMAP, NUCB1, DDX41, EFNA4, GABRB3, LIAT1, NACA, TLE6, C1QTNF2, C9orf43, C2CD4C, CDHR2, SEZ6, MAP6, DNAI2, COL4A4, VPS33B, ARHGEF10L, ZNF704, FGFR3, SH3BP5L, RXRA, DGAT2, TRIO, CDH9, LEKR1, INPP5E, ANGPTL2, CKLF, GSK3A, HS3ST5, HIPK3, RRP7A, LGI1, TMOD2, HAUS3, TRIM32, AIDA, NEK2, RET, FBXL2, ASAP2, ENOPH1, TRIM11, PLD2, CNN3, TRAPPC6B, F3, PIGC, CDK10, STRN, PRKAG2, CREB3L2, KIF12, FOXG1, NETO2, PYGL, FBXO10, ZBTB48, DFFB, EFCAB10, CRHBP, TOPBP1, TAC4, CLEC12A, LIMS1, CDHR3, COG6, ANKRD16, CAPZA1, PCMTD2, CDK16, RWDD1, ATP11C, ELMO2, ADORA1, OTOF, DNAJC22, CRTAP, PMS2, ABHD1, CALHM1, CDC27, RNF112, RND3, DAB2, NLRC5, POU2AF1, CLDN1, TOM1L2, FAM151B, FCHSD1, PABPC1L2A, ADRA1A, CCNA1, ASB2, TIGD1, WNT5A, RFX8, APLP1, FBXO33, FGF17, ANXA11, DHPS, INPP4A, GXYLT1, CYTH4, TIGD5, AP1G2, ATXN7L1, SCAMP2, RSPH1, ELAVL3, ADAP1, SPON1, ZNF33B, TMEM170A, PITPNM1, MCF2L2, NECAB3, PDGFC, FZD3, GIPC1, RHCE, RASAL2, MLXIP, SLC5A2, DDX42, EIF2B2, RGS7, LCTL, HSD11B1L, TRAF5, C1QTNF3, TTC9C, PPP2R2C, CHGA, HR, R3HDM1, NFIC, XYLB, DST, SH3RF1, NUP210, TRIM23, SH3GL1, WFS1, ABCB4, PXDNL, ARSF, MORN5, QSER1, RGS8, SLC2A14, PSMB7, NCLN, MBNL2, PTGIR, DECR2, LGI2, TESC, DDT, CD44, SECTM1, GPR27, SACM1L, UBE2G1, AP3D1, RPUSD1, GALNT2, SPAG5, RASGEF1A, TP53RK, GCLM, COL12A1, PHLPP1, FMNL1, GPSM2, TXNIP, SLC35E1, ANO4, LSM4, ABCC10, RNASE6, MIDN, ZFP91, RNF111, IL17RD, S100A14, POU3F2, HOOK1, MYO18B, TUBA8, DRP2, ESRRB, RXRG, SYNRG, STARD10, ZNF821, NHSL3, CSNK1A1, APLNR, LRSAM1, FPGT, MED20, FABP7, ROBO4, SOHLH2, ZBTB46, SNX3, EML6, LRTOMT, CHAD, INPP5D, CCDC120, INTU, STK11, CCNB1, CERK, ACAP2, TET3, SNTG2, RIMKLA, SIDT1, SF3B1, PRR11, GCK, PI4KB, MMP21, TEKT5, PAK6, SCAMP5, HNRNPUL2, SFTPD, DCTN1, PLXNB3, RGL2, CACNB1, OPCML, RPA1, PLEKHA1, SLC38A2, ZMYND15, POU4F1, KBTBD3, PPIP5K1, EXOC4, FUT2, SNUPN, TRAPPC3, KIRREL2, ZDBF2, MX2, RBM17, FSTL4, POP4, CGRRF1, PLEKHA2, ADCY1, PLA2G6, ZNF777, STX18, PGAM1, ARFRP1, SPOCK3, REEP1, CELF5, SGMS1, RFX1, TAGAP, GNG12, IGFBP4, PKP4, FGFR1OP2, GFOD2, SNAI3, EPN1, VOPP1, ARL4D, FAAH, PTPRA, MAP3K9, GALNTL5, FAM13C, YAF2, SCD5, RAB3B, FBXO36, EPB41L3, SIGIRR, DIP2C, MYBPHL, SEC24D, BCAP29, EDC4, GPR176, FNDC3B, UBXN1, STAU1, LPAR1, TRIM59, CLDN16, BLTP3B, ARPP21, MMD, HMG20A, NUP85, DNAJC10, FAM184B, MNAT1, NANOS3, DUS1L, IFT20, EIF4EBP1, RHBDD2, TRIM5, DTX3, COL8A2, KBTBD11, CBL, RAD50, OSMR, ASCL2, CDK12, GPCPD1, GLIPR1, CAMTA2, C2, BFSP2, ELL, TJP2, EXTL1, SCCPDH, MGAT4A, FILIP1L, FKBP1B, PPM1A, BNIPL, CSNK2A2, RBCK1, NUDC, CNTN6, ZNF230, SPOCK2, ESR2, MAP4K3, SLC6A16, ARL8A, PLEKHH3, RP1L1, CDC42BPA, RASSF7, TULP4, FAH, SNAPC4, PRKAR1B, PDE1C, IKZF2, SYTL5, MOSPD2, ROM1, TBK1, CTXN2, SALL1, SEMA3D, WIPF1, DLGAP3, SRCIN1, ECE2, IPO13, DAAM1, CMPK1, PEX6, CRISPLD1, RDH5, CPXM1, CD163L1, CCDC57, ATP6V1C2, MAP7D2, RTN4RL2, DSCC1, MYBBP1A, NINJ1, SLC12A7, RFC3, GABBR1, CDK18, NPHP3, PLEKHA6, ARSG, TIAM1, ITGB5, PFKFB3, ERRFI1, ATP11A, NFATC2, JKAMP, CMKLR1, GCNT2, PPP3R2, RBM47, CORO6, ZNF185, C9orf85, CHUK, EFCAB5, TMEM86A, DENND1B, THSD1, SPMIP5, NAV2, AK5, KIAA1755, HBA1, SEMA4A, CLOCK, DNALI1, ARHGDIG, MAFB, ENHO, VDR, SYT16, SMURF1, RPP14, ACTB, NADSYN1, CNTNAP1, ZFAND2B, TMEM204, DROSHA, PLCH1, GCNT4, HECTD2, QPRT, EHD1, AKR1E2, MPG, AMZ1, SLC48A1, GABRB1, MYO5C, HCN3, ITSN2, ZFP36, PON3, PPP4R1, FSD2, ABCG4, CANX, LPAR5, ZFAND5, FN3KRP, CHMP4A, PLXND1, GNRH1, ELMO1, SMOC1, FBXW7, CARD9, DDX17, CALM1, ZIM2, ADAT1, SLC30A10, AANAT, CD38, ZNF283, YIPF5, TNFAIP8, HMGCR, PIK3R1, SCG5, POGK, SLC1A5, IL17RA, LAMA4, TRIM29, KHDRBS1, IL17D, SLC6A13, INSC, ALG11, WDR27, CCNYL1, BZW2, NPTX1, SERPINF2, FUT9, CCDC142, SF3A3, NPAS1, ZBTB11, NRGN, ZNF135, GALNT8, IKBKE, SVOPL, PEBP4, TSC1, FNDC4, CYB5D2, CIDEB, EPM2AIP1, IFT122, CCNB2, SLMAP, SYNE1, MYO1B, UBN1, NT5DC1, RGS6, SUGP1, CORO7, FKBP2, NPHS1, COPE, ERLIN1, MED4, ARPP19, BSCL2, RGP1, API5, CADM1, SMPD1, CASZ1, ROPN1L, MED13L, PGM2L1, GDNF, PCMTD1, SPARCL1, GRM2, EBAG9, FAM124A, RBPJ, BTD, SPPL3, MED8, MAP2K4, UNC45A, SDCCAG8, SLC38A10, CYP3A5, TAF2, TTPA, DUSP19, C19orf38, IFITM2, MATN2, DCTN5, ANKMY2, RNF213, GLYR1, DZIP1, KIF18B, NOL10, TANC1, JARID2, CLASRP, PRKG1, SMTN, ZNF654, NFYA, PPP2R3A, PANX2, KCNJ13, LMO7, IL18, KCTD21, RIMS1, WDR74, MYO6, CHRDL1, MTF1, FURIN, VPS26A, TMEM98, CAPN3, USP11, GPR84, SFSWAP, FRMD3, ST6GAL1, KCNC1, TMEM63B, GSN, VAMP2, CSPG5, CDC34, DENND3, SPDYE6, HORMAD1, LMTK3, FBXW4, PRPSAP1, EGFR, NRF1, PTPRS, KLHL23, ACTR1A, ARHGAP12, TRDMT1, USP45, TLK1, STK16, MITF, FTL, MSH2, OSBPL9, EP400, WDSUB1, AKIRIN2, ZNHIT1, HIC2, LTK, PLCD3, FLRT1, VEGFA, FUS, NCAPG2, DGKD, HERC1, LTB4R, DCP1A, LRTM1, JTB, TRIM45, PABPC1L2B, COLEC12, GSTM4, CCDC3, APBA2, PATZ1, EPHA6, BEST1, KIF24, STK24, DBNL, SOX13, MPPED1, NFE2L2, CTSS, DYRK1A, ADAMTS3, SIRPB1, GEMIN5, NHERF1, DPEP2, NCAN, USP19, ACP2, WRAP53, PPP1R1A, RUSC1, MED21, EML2, E2F3, PTBP1, SPRN, RBX1, POLR3A, LYPD5, C1RL, SNRPN, LZTS1, SLC39A11, DNAJB9, TRPM4, UBE2B, ZNF784, RASA4, DNMT3B, N4BP2, AQP4, PCNA, ASB8, SEMA3B, PBXIP1, CKB, METTL3, SLC44A1, CCDC25, STEAP1, PSME3, GAN, CNTN3, JDP2, SETD4, MERTK, SLC7A8, CLP1, CSTF3, SH3PXD2A, LRRFIP1, AZU1, SGIP1, RHPN2, TTC7B, PPM1M, DDX50, PLEKHA3, SPI1, CD164, MRAS, PAN2, VMA22, CLEC16A, EEF1D, FOXK2, ATP1B2, SKI, KCNH1, ST3GAL5, SMARCD1, LSAMP, PLK2, EPHB6, PCDHGA12, SLC29A4, POM121C, GBA1, CHMP1A, GABRA2, EYA1, CEP70, RAB43, ZC3H12D, CNNM3, SLC6A1, CHLSN, MFSD11, SLC33A2, MAP3K8, RAC2, LIFR, PRKCE, SSBP4, ELAVL2, PWWP2A, EGLN2, LRRC20, FJX1, TLE3, ERC1, ST3GAL6, CDKL3, THAP2, PCDHGC3, RPN2, STON1, PGM2, HIRIP3, ITPKB, HECTD3, TRA2B, SFMBT2, TBC1D7, TTLL12, USP47, NSD1, RNF123, CDCA4, CCDC74B, ITM2B, CLSTN2, DENND4C, ANXA6, GAB1, MUC4, MAF1, ZNF189, ZNF652, RAP2A, BCL7A, WWC1, SCLY, CNIH2, GABARAP, KLF16, APEH, MAP7D1, PRPF8, ZFX, ITGA5, HAUS7, CTDSPL, FOLR2, SYT1, GSG1L, LDHA, C1orf52, GMFB, KPNA2, GNB1, ACRV1, SGSM1, NNAT, FZR1, PDZRN3, HDAC3, CD7, BAZ2B, P2RX5, STAMBP, SLC22A23, FAM76A, RNF135, MORC2, IFITM3, CHD7, PPP4R2, GSTM5, LRP2BP, IQGAP1, TBC1D4, PLEKHO2, CHRNA1, XPA, ZNF860, AKT2, PCGF6, C3orf38, GPR20, POLH, CASP5, GLTP, ELK1, RAB30, ALPK3, NTN5, SLC35A2, CTRL, TNFRSF10C, MAL2, SDAD1, PLA2G15, ZNF518B, PAPLN, GPC4, DSCAML1, CPD, NPAS3, RNF157, STRAP, DNAH17, EZH1, TCP10L, FKBP5, EXOSC5, CSTPP1, CPEB2, SUPT3H, DNHD1, TEX264, PTGER3, NKAIN2, CYP19A1, GNPDA1, UNC50, CASP2, MAZ, IPMK, BAG3, BAZ1A, TGFB2, SLC41A1, TBC1D2, FBXO16, RBM19, DCAF6, POLR2A, MTUS1, CD40, BHMT, SRGAP1, TSPAN8, AAMP, PHRF1, RNF216, PAK1, RNF130, RABGGTA, MBD1, STMN4, CELF4, STK4, HOMER1, FERMT2, DAGLB, USP5, WDR54, ETNK1, SLC37A1, MFGE8, C22orf31, ALDH1A3, SLC7A7, DNAH11, VEPH1, PRSS55, CDH6, GRM7, STIP1, DTNA, BAG4, GALNT14, BRF1, SETDB2, PLIN4, MYO3B, TMEM213, CPO, PITPNC1, SMARCD2, IL1RAPL2, GPR155, SUPT16H, BIVM, TFCP2L1, CIAO1, C4BPB, USP49, DUSP2, ARHGAP10, DBR1, SAMD4A, EIF2AK4, GPRC5C, TDRD9, TBC1D14, CKAP5, LMAN2L, AKAP12, NGF, CCRL2, SPAG9, PTPRJ, C1GALT1, FAM131B, CSF1R, ARHGAP29, RIT2, MYPOP, MEF2B, TBCB, CAST, AASDHPPT, GALNT1, CD244, LRGUK, ASB15, ASGR2, QPCTL, MYL3, GCC2, ATP6V0E1, CRMP1, TAPBPL, KCP, PKIG, SEC14L5, AHDC1, PURG, APPBP2, EIF5, USP36, MOGAT1, DOCK5, ZNF846, NEK10, RIMKLB, MAT2B, TP53TG5, MFHAS1, SFI1, SHC1, LY6H, NAE1, CAPS, SPEG, RASGRF1, EPB41L1, RNF182, UCKL1, ACOT8, SDC2, HPS6, GPR17, HSPB1, FBXO45, LPAR6, GNAI2, PPP2R2B, ULK3, GOLGA8B, TRPC6, PPAN, SYBU, WTIP, GOLGA7, SLC39A13, PLRG1, ZNF608, ARHGEF1, TTC23, PTGFRN, S100A13, STRN4, CHPF2, HSPH1, ERP29, ZNF184, DDX51, VPS53, NBPF10, PAK2, CYFIP2, RHOH, GLRA3, SNCA, HECW1, ANKRD9, PCDHB6, ALKBH6, TRNP1, TLN1, PEX14, DYNLL1, COTL1, TICAM2, LRRC17, MAPT, ADRA2A, NXF1, HS1BP3, KCNJ2, MUS81, SMO, ZNF804B, NRP1, CDH2, SVIP, HP, C2orf15, CA7, ANKRD29, FAM171A2, ARCN1, DLGAP1, GNG13, DKK2, SLC24A2, VRK2, USP46, NIP7, YAP1, SIDT2, ARPC4, PNMA1, AOC2, SHISA5, MAN1A1, AGPAT3, LRP8, GLUL, CYP4X1, TMEM179, DNASE1L2, NFX1, DNAI1, TOR2A, SNPH, MSI1, NCOA7, WDR86, TYW2, SCRG1, SH3BGRL2, SPATC1, ZNF341, ZNF394, DPH2, PCDHGA10, HOMEZ, CDH10, NPY1R, HNRNPH1, POLD2, TBCC, MEN1, P2RY1, MCFD2, APH1A, ROR1, CBX1, CBLL1, AOX1, SIRPB2
